Paper: PMC11130317 (part 3 of 3)
Gene lists read by software from the paper's tables and supplementary files (Rummagene). Names were converted to human gene symbols, whatever the organism studied; row order is not kept.

Column: 42003_2024_6333_MOESM3_ESM.xlsx-Supplementary_Data_48-Supplementary_Data_48_Genes_overlapping_T2Dbmiadj_and_diverticular_disease_at_Pgene_0_05
Genes (697): CEP170B, DNAJC2, EYA2, CELF1, FRS3, PRKAR2A, FOSL1, SKIC2, EVI2A, FOXA2, LACTB2, FMC1-LUC7L2, XKR9, SF3B2, IPO8, DRC3, TAB1, EMSY, WBP1L, ZFP36L2, EVI2B, DGAT1, GTF3C2, PTPRJ, ACHE, KDM5A, INSR, SREBF1, GLIS2, HLA-DOB, CIMIP7, ANKDD1B, PDHB, FXR2, WHR1, LTBP2, TTYH3, NLN, FOCAD, ZBTB9, CSNK2B, CEP72, STRC, FAM185A, FBXL13, CDH2, SLC35D1, PAM, CUX2, HOXA9, ERN1, SIPA1, PTH1R, ACTG2, MRPL10, LY6G6C, CAD, IST1, DENND6B, DNAJC11, QRICH1, SYT10, BABAM2, EHMT2, DUSP16, CLIC1, MRPS18B, BDNF, ETV5, C5orf52, MICB, SERF2, TSBP1, SLC2A6, GDF6, MCRS1, ADAMTS8, HMX3, AIF1, NRBP1, FNBP4, AEBP2, POLN, SCRN2, DDB2, SNX11, LRWD1, ARID4A, BTNL2, CCDC33, KIF6, TGFBR3, ICA1L, C1QTNF4, CDK9, BTBD16, ANO1, TAF5, OBP2B, LST1, TUBGCP6, MERTK, MTCH2, SUFU, NFAT5, TNFSF12, HAUS3, HNRNPA3, KIFC1, DCN, SNX19, HLA-DQB1, REN, KIF1B, UBXN4, UBA7, TM6SF1, TRIM8, HOXB3, PZP, DNAJC5G, HLA-C, MCM6, PCMTD2, CHST6, FAM111B, MCM3AP, PCBP3, HRH1, BEND7, SPATA18, TMEM266, KCNK7, KLK4, NQO1, HSPA1A, KLF17, ATXN1L, SPEM2, TNFSF13, KRTAP5-4, CDK2AP1, TCF7L2, BMP8A, SFTA2, SMCR8, CCDC148, MRPL33, ARIH2, CARF, CTRB2, IFT80, ADCY5, MPP4, ARL4D, HOXB6, R3HDM1, MCM4, BLTP3A, FRMD8, ZFP91, HIP1, HOXB7, BAZ2B, ILRUN, ZC3H18, NLGN1, HMGXB4, RCN2, ABHD16B, GID4, PPP1R18, TSPAN8, LCMT2, SFMBT1, EFS, HMGN1, POLR2A, ECHDC1, EIF4A1, TOM1, FAM234B, CPEB4, ZNF512B, ZNRD2, PXK, FAHD2B, PPM1G, TNPO1, HLA-DRB5, MLLT10, HBP1, MT1M, ACVR1, TAT, DXO, TCERG1L, BATF2, ATG7, BCAR1, RNF133, CCDC34, SGIP1, C21orf58, LRRC46, SLC9A3, GUCY1A2, KCNH3, MXD1, ACTR10, TNFSF12-TNFSF13, CWC27, MTCL3, HOXB1, TRIM59, FMC1, RHBDF1, PLEKHH2, KCNH6, MIER1, PSMA3, GALR3, RBKS, HOXB5, MUC22, ZBTB17, ATF6B, PSORS1C2, TRPS1, TOP3A, DALRD3, PLEKHA7, AGBL2, TNRC6B, LTK, RUFY3, BAG6, CCNT1, COL6A2, ARHGAP28, LRRC9, MUCL3, ACVR2A, C1QL4, DNAJA3, MCUB, TNXB, VARS1, SHBG, C3orf62, FGF1, NOB1, CYP4F2, PDIA3, PTPMT1, DBR1, TCF4, BMPR1B, SCAPER, NBEAL1, OSBPL7, GTF2IRD2, MAP3K19, GPN1, ACP2, MED23, CD68, DHX16, CCDC181, LIMK2, PSMC2, RP1L1, CDSN, PLEKHA1, HLA-DQA1, ZNF821, COL17A1, POP7, LMO7, TVP23A, PLCG1, MPV17, TSKU, P2RX7, BTBD1, TBX5, TCF19, ELN, FAM186B, ERVV-1, TMEM170A, MCCD1, MAML2, GSAP, SHARPIN, SLC2A4RG, CATSPER2, PDIK1L, TCF12, FNDC3B, LAMTOR4, HLA-DRB1, LTA, ANK1, GATA2, RILPL2, NDST3, COG5, DPEP1, PMPCB, KCNK16, CCDC77, ADAM30, GPSM3, WHRN, MRPL12, TALDO1, SIDT1, PREB, PUS3, ARMC9, SNX10, GPSM1, TRIM64C, C2, AGPAT1, MYL6, KCNJ15, KAT8, BACE2, LUC7L2, COMMD10, FIBP, ZBTB46, ETS1, MPIG6B, ANKRD28, CDHR4, MRGPRF, HDAC5, FOXP1, BRWD1, LY6G6F-LY6G6D, PRPH, LPA, SLC4A1AP, WDR12, PRPF40B, ZGPAT, AOPEP, SLC26A5, LTBP3, CSPG5, MAPK12, SP6, KCNN3, CTSK, ARL3, YBEY, PSTPIP1, AP2M1, VWA7, PITPNM2, OASL, LIN7C, CORO7, PPT2, DHX30, ABL2, WNK4, LMAN1L, IP6K2, GSK3B, ANKRD36, LY6G5C, PSORS1C1, ALKBH4, NOTCH4, TMEM132A, KAT5, AKAP9, LKAAEAR1, SRRT, PRSS12, PHGR1, RGS19, HSPA1L, PGC, TGFBRAP1, SLC44A4, FAM180B, THBS1, CDC123, SLCO4C1, CSRNP1, AQP10, TOMM6, CNTF, LHFPL3, PLXNB2, CENPW, COPZ2, ZNF517, MAGI2, MTRFR, CLDN3, HLA-B, SLC30A3, CRIP3, CORO7-PAM16, SOAT1, BOC, KRTCAP3, MOB2, TUBE1, ARFRP1, MUSK, PI16, NID2, IER5L, CFB, BMAL1, FKBPL, MRAS, FXYD2, SPART, MPDU1, KCNK17, TRIM63, DLG2, PNLIPRP1, ERI3, ARMH4, HLX, HOXB9, ABHD16A, HAL, PPP1R10, LPXN, FIP1L1, DDAH2, ABCA1, NHSL3, TMEM163, SERINC3, FNDC4, MADD, SKAP1, IHO1, SMAD3, ACE, NF1, ARHGAP26, TNFRSF6B, NOP14, MSH5, JAK3, KIAA0408, MAP4, FAM184A, MED1, KBTBD4, OMG, SLC39A13, UBAP2L, FTCD, KPNA4, PKP4, RELN, JAG1, CCHCR1, LRRC17, SHOX2, SNRPA, TCEA2, COLQ, MFSD1, CFL1, RHOA, SPPL3, SMARCC1, HCN4, SORBS1, GPBP1, SPDEF, HGS, FAM170B, HLA-DRA, OTULINL, MST1, ACTR5, ABCC8, CDKAL1, PIK3CG, POU5F1, GPANK1, CSGALNACT1, DNMT3A, RTEL1, CCAR2, PRPF6, TBC1D14, RTRAF, UBE2E2, NOC4L, BMPR2, NELFE, INS-IGF2, IRAG1, AOX1, WWP2, MARK4, LIME1, OR4X1, SYNGAP1, NCOA1, CYP21A2, FBXL20, C11orf24, CTIF, UCKL1, SIDT2, C6orf47, TPCN2, KLHL21, SENP3, ANGEL1, MYO15A, C8orf58, DVL3, ATPAF2, MARF1, POLR2J, ADGRL2, ZBTB22, ITGA7, BTD, C12orf43, ETS2, SNX32, ARCN1, NMT1, FBH1, NFE2L1, USP49, PRRT1, ATAT1, KMT5A, IFT172, MYBPC3, KRTAP5-3, HSD17B4, PRRC2A, TAGLN, HYLS1, HACD4, VPS33B, ABCF3, ACTR1A, PPP3R1, MBD5, EMB, FLII, WDR72, CCDC62, CMIP, GEMIN4, PPIP5K1, CFDP1, FAM117B, PSME3, SOX15, ZNF512, RAB11B, NDUFS3, SLC38A11, MACIR, HNF1A, LSS, NGF, TMEM25, KCTD18, CBX1, CALCR, DAXX, IGF2, CTHRC1, ARRB2, ANO10, ABCC10, FASTK, LGR4, KRTAP12-3, TRIM51, LCT, FMNL3, FOXE1, ATF1, HEATR5B, FAM163A, PCNT, KDM6B, NPC1L1, EGFL8, CATSPER4, OR4C3, TIMP4, NCAN, MARCHF7, MXD4, NUP160, FADS2, ALKBH5, SPRED2, JPH2, CDK12, TM4SF1, SLC71A2, TMBIM6, SLC25A45, NEU1, MARCHF2, DDX39B, UBTD1, PPIP5K2, MUC21, KIF18A, CCDC63, CEP63, MAPKAP1, GAS2L1, STRN, AGER, ADCY9, LY6G5B, ITGB3, RFT1, CYP20A1, GCKR, LY6G6F, TRIM54, MRPL2, PPP2R5C, KIAA2012, ATOSA, CENPE, SNRPC, DCTN5, SPCS2, HOXB2, SHMT1, SH2D7, SDHAF2, VASN, BID, NPBWR2, TSPAN14, BLMH, ARID5B, MPHOSPH9, SPATA31H1, ORAI2, NFKBIL1, OR52A1, NOTCH2, OSGIN1, PYY, TSHZ2, BHMT2, RSF1, CFAP44, PTK7, UQCC4, EHBP1, SLCO6A1, PIEZO1, WDR5, SNX17, RAB11FIP4, BHMT, OPRL1, EPO, RBM20, PXMP4, CAPRIN2, ATRAID, METTL15, SBK1, EFCAB13, TRABD, HCN1, EFEMP2, DCAF13, RNF5, EMID1, GIN1, NCOA6

Column: 42003_2024_6333_MOESM3_ESM.xlsx-Supplementary_Data_49-Supplementary_Data_49_Genes_overlapping_T2Dbmiadj_and_diverticular_disease_at_Pgene_0_05_with_MHC_region_excluded
Genes (620): IFT172, MTCH2, COL6A2, TGFBR3, PCBP3, KCNK16, FNDC4, SBK1, TSPAN14, MUSK, RILPL2, SMAD3, HACD4, NBEAL1, EPO, WDR12, ALKBH4, ATRAID, FAM184A, HOXB3, SFMBT1, HAUS3, PLXNB2, KLF17, ZNF512, ACE, LTBP2, EMID1, PYY, KCTD18, DHX30, ARRB2, UCKL1, SKAP1, MIER1, TVP23A, PHGR1, TGFBRAP1, TMEM266, LRRC46, ZNF821, MAP3K19, TAGLN, BHMT, DGAT1, ACP2, HNRNPA3, MT1M, NLGN1, PTH1R, HOXB2, TRIM59, FAM117B, TRABD, MAML2, MARK4, PDIA3, ARIH2, C12orf43, DBR1, AKAP9, AOX1, ADCY5, PITPNM2, CTIF, MAPKAP1, NUP160, EMB, SPRED2, DCTN5, SUFU, PRPH, FBXL13, TCF4, CIMIP7, PDIK1L, ADGRL2, PSMC2, ANGEL1, DALRD3, HOXA9, DUSP16, ABCA1, CD68, KRTAP12-3, TNPO1, MXD4, EIF4A1, ANK1, CTSK, TUBE1, TMEM170A, MFSD1, ECHDC1, LCT, KAT8, CATSPER4, BTBD16, PUS3, DNAJC5G, TOP3A, SMARCC1, UBE2E2, CCDC33, CCDC148, MPP4, HMX3, CCDC63, FOCAD, KLHL21, SLC9A3, ATPAF2, HCN4, BLMH, ZBTB17, LPXN, ETS2, MBD5, FASTK, OSBPL7, UQCC4, CENPW, C21orf58, THBS1, KCNK7, CELF1, KRTAP5-3, AQP10, NFAT5, MYL6, CFAP44, SLC71A2, HBP1, NOP14, ANO1, ABHD16B, SPPL3, MRGPRF, ALKBH5, NFE2L1, CHST6, CLDN3, HLX, OR4X1, NHSL3, ACTR1A, ABL2, OSGIN1, KCNN3, MRPL33, GPBP1, PPP3R1, COLQ, HEATR5B, SLC25A45, CNTF, AGBL2, FTCD, FOSL1, WBP1L, ACVR1, DPEP1, ANKRD36, NCAN, HDAC5, ACVR2A, KDM6B, ADCY9, TMEM132A, SHBG, EFCAB13, BMP8A, SPART, IFT80, KAT5, PSMA3, ERVV-1, SLC2A4RG, BRWD1, MPHOSPH9, FMC1-LUC7L2, FRMD8, NMT1, EFS, UBXN4, FAM186B, NCOA1, ICA1L, TRPS1, INS-IGF2, DCN, TNRC6B, KBTBD4, HOXB1, KIF6, RCN2, DLG2, KRTCAP3, DVL3, HAL, CDK9, ITGA7, IHO1, FNBP4, ITGB3, ZNF512B, COG5, KIAA2012, CSRNP1, LKAAEAR1, SORBS1, PTPRJ, MARCHF7, ILRUN, PXMP4, BAZ2B, ZFP36L2, MCM6, NGF, DRC3, TNFSF13, KCNH3, MACIR, PTPMT1, FAM185A, MAP4, CCDC77, LACTB2, TM4SF1, TAT, CFDP1, PNLIPRP1, FXR2, CWC27, TSKU, DNMT3A, CDKAL1, HMGXB4, SLC4A1AP, NLN, VASN, MPDU1, CCNT1, ABCC10, RBM20, GID4, ZBTB46, EYA2, CYP20A1, CEP170B, BACE2, CORO7, ETS1, RHBDF1, PPIP5K1, PCNT, TRIM51, HOXB6, FOXA2, STRC, LPA, RP1L1, FAM180B, FIBP, LCMT2, RELN, PSME3, SPATA31H1, CCAR2, IP6K2, ETV5, ACTR5, SHARPIN, PI16, FAM170B, FBH1, BMPR2, HOXB9, GIN1, DNAJC2, RTEL1, JPH2, RAB11FIP4, LTBP3, LGR4, HOXB5, OPRL1, SRRT, MARF1, SMCR8, MPV17, PSTPIP1, MCUB, PGC, TRIM63, MRPL2, BMAL1, ARMC9, TOM1, HOXB7, GTF3C2, FRS3, LSS, CENPE, HMGN1, BID, SDHAF2, CCDC62, POLN, KIF18A, SF3B2, NPBWR2, TCF12, DDB2, ARL4D, ORAI2, BCAR1, TBC1D14, SCAPER, EVI2A, FOXE1, COMMD10, CTHRC1, CUX2, MAPK12, LIMK2, ANO10, CDK12, ABCF3, HNF1A, TPCN2, HIP1, SNRPA, NOTCH2, FGF1, MXD1, PPP2R5C, CCDC34, SREBF1, BEND7, OR52A1, OMG, SNX17, GAS2L1, MCM3AP, PLEKHA7, ADAMTS8, LIN7C, KMT5A, TIMP4, MCRS1, ERN1, ZFP91, ANKDD1B, MED23, MTRFR, NPC1L1, SPEM2, WHRN, SOAT1, WNK4, PMPCB, POLR2A, CEP63, POP7, POLR2J, MST1, STRN, P2RX7, SIPA1, CBX1, C8orf58, FBXL20, ARMH4, BMPR1B, GTF2IRD2, CDC123, SPCS2, JAG1, UBTD1, ZNF517, UBAP2L, WDR72, QRICH1, FAM234B, DCAF13, IER5L, PRSS12, SLC26A5, MADD, GALR3, ARID4A, NDST3, CORO7-PAM16, CDK2AP1, RTRAF, PXK, TCEA2, PPIP5K2, KCNH6, MARCHF2, FNDC3B, SYT10, TAB1, BABAM2, SH2D7, DNAJC11, ARID5B, PIK3CG, TM6SF1, TBX5, RBKS, LIME1, PZP, PREB, COL17A1, MCM4, ACTG2, GUCY1A2, NOB1, PRPF40B, PTK7, SNX10, GSAP, CAPRIN2, LUC7L2, CYP4F2, NOC4L, KCNK17, ANKRD28, BOC, TSHZ2, CEP72, KPNA4, MRPL12, HYLS1, C5orf52, LMAN1L, OTULINL, ATG7, ARHGAP26, FMNL3, FMC1, MAGI2, FAM111B, ARFRP1, SNX19, MTCL3, CATSPER2, PLEKHH2, IGF2, GCKR, ELN, ATF1, XKR9, LRRC17, MRAS, C1QTNF4, PLEKHA1, PAM, BTD, TMEM163, SPDEF, TTYH3, FOXP1, BHMT2, ARCN1, KIF1B, COPZ2, TMEM25, EVI2B, GPSM1, CDH2, ZGPAT, RHOA, METTL15, DENND6B, GPN1, EFEMP2, TALDO1, RFT1, CMIP, TAF5, HCN1, LTK, MRPL10, SERF2, OBP2B, GATA2, TMBIM6, OASL, NDUFS3, CALCR, SLC30A3, RSF1, NQO1, KRTAP5-4, CSPG5, ERI3, SLCO4C1, DNAJA3, CTRB2, NRBP1, ACTR10, ABCC8, CFL1, GSK3B, SIDT1, PIEZO1, ATXN1L, BTBD1, TCF7L2, SLC38A11, C1QL4, HSD17B4, TNFSF12-TNFSF13, C11orf24, PCMTD2, TNFSF12, SHOX2, RGS19, BATF2, LMO7, GLIS2, SNRPC, SLC2A6, TSPAN8, GDF6, ACHE, SHMT1, AOPEP, SIDT2, PRKAR2A, FAHD2B, KLK4, MOB2, FAM163A, NF1, SERINC3, TRIM8, ZC3H18, LAMTOR4, HGS, IRAG1, ARHGAP28, EHBP1, MLLT10, RNF133, UBA7, SGIP1, RUFY3, LHFPL3, ATOSA, KIAA0408, LRWD1, ADAM30, TUBGCP6, CDHR4, PLCG1, TRIM54, REN, CARF, SCRN2, WWP2, FIP1L1, AEBP2, AP2M1, CPEB4, SENP3, JAK3, KCNJ15, R3HDM1, SPATA18, BLTP3A, OR4C3, SLCO6A1, TOMM6, C3orf62, RAB11B, NCOA6, GEMIN4, KDM5A, PDHB, FXYD2, MERTK, SLC35D1, BDNF, EMSY, SNX11, ARL3, USP49, NID2, MED1, SNX32, VPS33B, SOX15, CSGALNACT1, IPO8, YBEY, INSR, LRRC9, TCERG1L, CAD, FLII, PRPF6, SLC39A13, TRIM64C, IST1, FADS2, PPM1G, ZNRD2, SP6, CCDC181, TNFRSF6B, PKP4, MYBPC3, MYO15A, HRH1, CRIP3, WDR5

Column: 42003_2024_6333_MOESM3_ESM.xlsx-Supplementary_Data_50-Supplementary_Data_50_Genes_overlapping_T2Dbmiadj_and_inflammatory_bowel_disease_at_Pgene_0_05
Genes (511): TGFB1, RCCD1, WHR1, HLA-DRB1, SEC16A, CCDC154, EMSY, FCGR3A, MSH5, ARL2, PCED1B, FARS2, THADA, ZPBP2, PCDHB4, PRKAR2A, GRB2, PRRT1, ZNF101, PTH1R, EEF2, TMEM266, MGA, KIF21B, GSDMB, SKIC2, LY6G5B, STOML1, AGPAT1, EPHB2, MICB, TOX, HLA-DRA, CCNE2, KRTCAP2, TCAP, TMC4, EPHB4, A1CF, LCT, DENND4C, PKHD1, KPNB1, PARP3, ARHGEF4, COASY, CALR, NOTCH4, IP6K2, PM20D1, SLC12A2, GAL3ST4, MPG, NCOA1, COPG2, QRICH1, ASH1L, CLIC1, DAG1, LPL, WDR90, EHMT2, INTS8, ZBTB44, GPSM3, TRIM59, TENT5C, IRF5, KIAA0586, ARIH2, LAMB2, LYL1, CSNK2B, DNAJB6, E2F6, SLC60A2, ICAM1, ING2, MAPK14, ACSF3, ZFP36L1, MYCN, ENTR1, NFKB1, BAG6, PPM1E, IFT38, ERO1B, BRPF3, TCTA, PSORS1C1, KDM6B, HACD4, PHETA1, ZNF169, CYP1A2, NR5A2, GPR137B, LCP1, SLC30A10, MUC3A, ATF6B, LAMB1, SPRED2, CEP72, PLXNB2, PEAK1, PNMT, GPSM1, SUMO1, PEPD, MST1, ANTKMT, ZGPAT, SLC25A20, MTHFR, MTMR4, DXO, PSORS1C2, ARRB1, SMCO1, SMAD3, HOXB3, RPL3, GNMT, NICN1, BYSL, DDX39B, PCBD2, VDAC1, RBM6, WNT11, DMPK, PLPPR3, MBD5, TRAIP, MIER3, TM4SF1, TLCD3A, TAP2, TTPAL, VARS1, GTF2E2, FAM107A, LMAN2, ZZEF1, S1PR5, HAUS8, GNB2, PIGU, MAN2B1, HIRIP3, SLC37A2, ACTL6B, RREB1, ERBB2, C3orf62, NKX2-2, MARK3, PSTPIP1, SLC4A1AP, C6orf47, MAJIN, INPP5E, ARFRP1, GRB10, MAPK13, PUF60, ANKRD7, LIF, RHBDF1, DLL4, DDX19B, H4C3, RFC5, PGAP3, RNF5, GIMAP6, AKR1D1, MSI2, PIK3C2B, HMGXB4, ACVR2A, TNPO1, DOCK1, HLA-C, LST1, H1-6, ITGB3, NCR3, ATAT1, C2, POP7, CDK5RAP3, ATP6V0A1, ACTR10, DUOXA2, POU4F3, PINX1, PHLDA2, SKAP1, TUBG1, CTSZ, CD302, CDHR4, ZBTB17, MST1R, IRF1, HOXB5, FCGR2B, HLA-DQA2, TFEB, FDX2, SVOPL, OSM, ZNF20, SCAMP3, EPO, TRIM8, TMCO4, SGIP1, SLC34A1, CDSN, CNBD2, CD68, CTDSP2, TMBIM1, STAT3, HLA-B, SUMO2, RAD23A, KPNA4, PEMT, TCF19, AAMP, ARHGAP26, ACSBG2, SALL4, FBRSL1, SCAPER, ASAH2B, TUBG2, RHOA, MARCHF7, EFNA1, SEPTIN4, HLA-DQA1, ZBTB46, SBNO2, RTEL1, HDAC9, RUNX3, TACC1, WNT8A, HSD17B1, RNF123, MICALL2, SLC35D1, IP6K3, AMIGO3, EIF2S2, CYP11A1, OMD, SNRNP27, STMN3, NFIX, PPP2R5B, SCN2A, HOXB6, SLCO6A1, GHRH, HOOK2, C14orf39, PDE3A, CSK, MEIOSIN, UNC45A, CAND2, PKLR, SPG7, RDH8, HLA-DQB1, GPANK1, FDPS, CXCR2, UBXN4, MAL2, NUPR1, TRIM37, HOXB2, TOP1, RBM5, EZH2, TSPAN8, TRIP6, POU5F1, JAZF1, TRAF7, MXD3, HPCA, UFSP1, PRRC2A, KCNH2, UQCC2, PEX6, CBARP, AIF1, MOB2, MIER1, RCOR3, HLA-DRB5, ARMC9, TSPAN14, NDUFAF6, NOTCH1, RHOC, CIMIP7, RPS6, CUL1, ATG16L1, COMMD4, LIME1, ARMC10, RAD23B, MAP3K19, ELFN1, BID, CLCN6, IFT70B, BCL2, ITGB6, IL2RA, CARD9, TEX14, NFKBIL1, NOP58, ATP5F1E, CAMKV, KDM4B, SNAPC4, HSPA6, GOT1, RBMS1, TSBP1, ACTG1, CCDC73, EXD2, SCAF11, GMEB2, CNPY4, PPT2, ARID2, AGER, GPR162, TNFRSF6B, SNRNP25, ZHX3, HDAC5, HNRNPUL1, CYP21A2, DNLZ, SMC4, HOXC5, RCN2, HORMAD2, PIK3R1, COLEC10, IPO7, MED20, ZNF747, TARDBP, SPEN, SYT11, ABCA1, YY1AP1, ZDHHC3, HLA-DMA, DCAF8, PLCG1, CFB, MAN2C1, WDR6, PLEKHH3, CMIP, LTA, LTC4S, BATF2, SOX7, PRR36, RETREG3, HELZ2, NAA38, SLC12A9, MCCD1, MAP1LC3A, GMPPB, CCDC97, SRRT, PGC, RPS6KA5, MTOR, SIX5, ITGB5, SP2, NPEPPS, ABHD11, PDSS2, ACHE, IL31, SETD9, GNB3, UBE3C, SIM1, AMZ1, ATP6V1G2, PKIG, MXD1, TNPO3, SLC38A1, SEMA3F, TSPAN3, CUX2, DMWD, FGGY, ZNF217, RFX2, ATG2A, PCDHB3, BECN1, RGS14, KIAA1755, TOMM6, JPT1, PCDHAC2, FOXR1, CACNA1C, WDR53, NSG2, MAN2A2, TRPV3, ZNF764, POLR3K, HDDC3, IHO1, RTKN2, FOXK1, CNOT4, TNXB, ESRP1, PMPCA, RIC8B, DUSP13B, TOM1, R3HDM1, SLC2A4RG, ZSCAN23, SMIM18, SUFU, IP6K1, SLC44A4, P4HTM, WEE1, TRAP1, PRSS38, DLD, C5orf47, BTNL2, MAML3, HOXC4, UBA7, RBPMS, TFR2, MUC22, AGPS, BDNF, DUOXA1, COL27A1, TOX2, CCDC34, EIF3M, COL4A2, CDKN2D, CLK2, ORC4, MAP3K1, SFTA2, CCHCR1, RTP3, SSR1, MMP19, NUP210, GAPVD1, EHD1, DNASE1L3, RPL27A, HOXA11, SPDEF, ZFP36L2, MSTO1, SEMA7A, HLA-DOB, SCUBE2, ACTB, EHF, FGF2, EGR2, USP49, GIGYF1, IARS1, HCN3, ZGLP1

Column: 42003_2024_6333_MOESM3_ESM.xlsx-Supplementary_Data_51-Supplementary_Data_51_Genes_overlapping_T2Dbmiadj_and_inflammatory_bowel_disease_at_Pgene_0_05_with_MHC_region_excluded
Genes (449): CLK2, RTP3, ELFN1, PLEKHH3, TUBG2, FOXR1, LYL1, SLC4A1AP, EIF2S2, SLC38A1, GIMAP6, ASH1L, SEMA7A, MTOR, TRAIP, GAPVD1, SOX7, TCAP, BID, ERO1B, DUSP13B, THADA, PCDHAC2, HORMAD2, IFT70B, CTSZ, BATF2, ARID2, SLC35D1, TRIP6, KIAA1755, MAN2C1, LCT, A1CF, NUPR1, TCTA, TMC4, BECN1, MPG, FGGY, SNRNP25, HNRNPUL1, SEPTIN4, ITGB3, PINX1, C14orf39, SLC2A4RG, MSI2, ARIH2, PRKAR2A, LMAN2, TACC1, FCGR2B, EPHB4, HOXB5, BRPF3, ARL2, ZDHHC3, ZFP36L1, TRIM59, EEF2, INPP5E, ARHGAP26, EIF3M, MSTO1, RTKN2, WDR6, ACTL6B, CYP11A1, ACSF3, DLD, GPR137B, HOOK2, SLC12A2, MAN2A2, IRF5, DOCK1, TRAP1, ZNF169, NDUFAF6, IP6K1, ZBTB44, TOMM6, GMPPB, RPS6KA5, WEE1, PEMT, RPL3, BDNF, ANKRD7, HOXB3, ZHX3, POP7, HIRIP3, ENTR1, BYSL, PNMT, FDX2, EMSY, CUL1, RTEL1, SPDEF, SMC4, ZNF20, OSM, SGIP1, HSD17B1, SUMO2, SYT11, ZNF217, RFC5, MAP1LC3A, OMD, TRPV3, ZNF101, SLC34A1, HOXA11, KIAA0586, ATG2A, ABHD11, PPM1E, CTDSP2, GRB2, JAZF1, WDR53, MICALL2, NOP58, SMIM18, PLPPR3, HDAC9, NFKB1, MED20, PGAP3, ITGB6, TNPO3, SPG7, SIM1, INTS8, RAD23B, CYP1A2, MAP3K19, ARRB1, SLC12A9, LAMB1, PEPD, PIK3R1, FOXK1, ARMC10, ING2, SEC16A, PCDHB3, TMCO4, UNC45A, RIC8B, HOXC5, RGS14, PCDHB4, COLEC10, SVOPL, GNB2, DUOXA2, TSPAN3, DLL4, KRTCAP2, MST1, DNASE1L3, CNPY4, MARK3, AKR1D1, DNAJB6, NOTCH1, FDPS, PIGU, TTPAL, EFNA1, SPRED2, UBE3C, HELZ2, TNFRSF6B, TNPO1, CUX2, PKHD1, LIME1, MOB2, LPL, CLCN6, CARD9, RHOA, CAND2, GOT1, COPG2, HACD4, DNLZ, GAL3ST4, TRAF7, SEMA3F, HCN3, QRICH1, RETREG3, NICN1, CCNE2, TOM1, GMEB2, ZFP36L2, IP6K2, MAN2B1, MAP3K1, PRSS38, ZZEF1, DDX19B, TLCD3A, LCP1, ATP5F1E, HDAC5, SALL4, TOP1, MAJIN, LTC4S, EHD1, SCUBE2, MIER3, SNRNP27, GRB10, CDHR4, ZGPAT, RHBDF1, MAML3, ATG16L1, CCDC97, IL31, MEIOSIN, RPS6, NUP210, PRR36, SLC30A10, GTF2E2, TOX2, EXD2, WNT11, NSG2, NKX2-2, KPNB1, HOXB6, EPHB2, DENND4C, SIX5, CD68, IRF1, POLR3K, MTHFR, MXD1, CCDC154, UBA7, SCAPER, ARFRP1, CBARP, P4HTM, SMAD3, RUNX3, CEP72, ZGLP1, CSK, SUMO1, RDH8, IFT38, ANTKMT, GHRH, SKAP1, TFEB, AMZ1, TRIM8, FBRSL1, ACSBG2, GSDMB, KDM6B, EHF, SSR1, DCAF8, HAUS8, CAMKV, HMGXB4, TARDBP, ASAH2B, EGR2, SUFU, IARS1, NR5A2, FAM107A, POU4F3, HPCA, RBPMS, UBXN4, HOXB2, EPO, RHOC, TSPAN8, SLC37A2, SCAMP3, PMPCA, PIK3C2B, C3orf62, ARMC9, R3HDM1, WNT8A, HOXC4, S1PR5, SETD9, MAPK14, PCBD2, MGA, ESRP1, ZBTB17, MAPK13, TEX14, IL2RA, AAMP, TSPAN14, PHLDA2, COL27A1, RFX2, RPL27A, DUOXA1, ACTG1, ZNF747, KIF21B, HSPA6, TFR2, ACTR10, PARP3, ZNF764, MUC3A, RNF123, ICAM1, GPR162, PEAK1, RCOR3, MIER1, ARHGEF4, E2F6, KDM4B, SCN2A, FGF2, STMN3, PM20D1, MTMR4, PHETA1, C5orf47, USP49, RCN2, NAA38, ZBTB46, HDDC3, LAMB2, ACHE, TM4SF1, FCGR3A, AGPS, MST1R, PLXNB2, RBMS1, PKIG, ACVR2A, PTH1R, EZH2, SRRT, GPSM1, SMCO1, SP2, COL4A2, ORC4, BCL2, NCOA1, MYCN, IHO1, CCDC34, ZPBP2, SCAF11, SBNO2, STOML1, MARCHF7, GNMT, DAG1, CCDC73, PUF60, LIF, ABCA1, CNOT4, COMMD4, PDE3A, VDAC1, STAT3, MXD3, TMEM266, IPO7, CIMIP7, WDR90, MMP19, CMIP, UFSP1, RBM6, COASY, CNBD2, TRIM37, RBM5, PGC, TUBG1, ACTB, TOX, KCNH2, TMBIM1, PDSS2, JPT1, PSTPIP1, SLCO6A1, TENT5C, GIGYF1, ITGB5, NFIX, PPP2R5B, MAL2, RREB1, NPEPPS, FARS2, SLC25A20, KPNA4, CDKN2D, CDK5RAP3, ATP6V0A1, PLCG1, YY1AP1, AMIGO3, CD302, RAD23A, RCCD1, DMWD, TGFB1, SNAPC4, CACNA1C, GNB3, SPEN, PEX6, CALR, PKLR, DMPK, SLC60A2, PCED1B, MBD5, CXCR2, ERBB2
